Paper: PMC5028957
Source: Rummagene, which extracts columns of genes from supplementary tables. Genes are given as human symbols even where the study used another organism, and not in the table's order.

Column: 13058_2016_748_MOESM2_ESM.xlsx-Sheet1-Sikora_et_al_Supplemental_Document
Genes (14): RELA TNFSF10 RELB NFKB1 REL FKBP5 RPLP0 CDKN1A IGFBP4 NFKB2 GREB1 WNT4 TNF BCL3
